Paper: PMC11850823 (part 2 of 3)
Gene lists read by software from the paper's tables and supplementary files (Rummagene). Names were converted to human gene symbols, whatever the organism studied; row order is not kept.

Column: 41467_2025_56715_MOESM2_ESM.csv--Unnamed_12
Genes (276): ABCB9, ABCD4, ACIN1, ACSL1, AKR1C1, ALG1, ALKBH5, AMZ2, ANKRD10, ANKRD40, ANXA3, AP1S1, APLP1, APP, ARHGEF10L, ARHGEF37, ATP13A2, ATP6V0E1, BCCIP, C6, CABLES1, CACNG3, CALR, CCDC91, CDAN1, CDC42BPB, CDC42EP3, CDO1, CEPT1, CERS6, CHD4, CHGA, CHST2, CIPC, CLIP3, CLTB, COMMD3, COPB2, CPM, CREBL2, CRELD2, CRYAB, CSDC2, CSPG5, CTDSP2, CTNNBL1, CTSO, CYBRD1, CYP27A1, CYP7B1, DBN1, DCBLD2, DCLK1, DDX23, DENND11, DENND5A, DGKG, DIP2B, DIS3L, DIXDC1, DLG1, DNAJB1, DOCK5, DTD2, EBF3, EHMT1, EIF2B2, ELF2, ELMO1, ELMO2, ELOVL2, ENPP2, ERCC4, EXOC6B, F3, FAF2, FAM161B, FAM171B, FAM3C, FARP2, FAXDC2, FBXO25, FEZ2, FGD3, FHOD3, FKBP9, FNIP2, FRMD5, GAS1, GAS6, GDAP1L1, GJB1, GLYCTK, GLYR1, GNG2, GOLGA7, GOLIM4, GPRC5B, GRM3, GTF2A1, HACE1, HDAC7, HSD17B11, IFRD2, INTS15, IRF2BP2, ITGA7, JPH1, KAT14, KCNJ2, KCNMB4, KDM4C, KDSR, KHNYN, KIF13B, KLF6, KLHL13, KLK6, KMT2C, LAMP1, LAMTOR3, LARP6, LBR, LGI1, LIX1L, LRRC8A, MAGEF1, MAPKAPK2, MARCHF4, MARCKSL1, MARK4, MBP, MCMBP, MEGF10, MROH1, MRPL28, MRPS6, MTMR14, MYORG, NCAM1, NDRG1, NDUFB11, NEU3, NIF3L1, NOC2L, NOL10, NOL11, NSUN2, NTNG1, ODR4, OMG, OS9, PCSK2, PCSK6, PDK1, PELI3, PFKFB3, PGM1, PGM2L1, PHLPP1, PIAS1, PIGF, PIN1, PLEKHM2, PLP1, PLS3, PORCN, POT1, PPIL4, PPM1K, PPP1R11, PRAF2, PRDX4, PRKAR2B, PRKCB, PRMT7, PRPF31, PRXL2B, PSAT1, PSMC1, PTPN18, PWP1, QDPR, R3HDM1, RAB3A, RAB3GAP1, RAB9B, RASGRP3, RASSF2, RASSF5, RB1CC1, RBBP6, RBM15B, RBM33, RBMS1, RFC1, RFFL, RIPOR2, RNF122, RNF130, RNF144A, RNF220, RNPS1, RPRD1B, SAP30L, SDC2, SDC4, SEC14L2, SESTD1, SFT2D1, SHB, SHH, SHISA5, SHROOM1, SHROOM4, SIGMAR1, SLC2A1, SLC39A1, SLC44A1, SLC45A3, SLC5A11, SLC71A2, SLC7A8, SLC9A9, SLITRK2, SLITRK4, SMCHD1, SMIM19, SMOX, SNX25, SPTLC2, SPTSSA, ST18, STIP1, STX6, SURF2, SUSD6, SYT1, TAF7, TBC1D20, TCP11L2, TESK2, THADA, TLE4, TLNRD1, TMED10, TMEM144, TMEM165, TMEM168, TMEM205, TMTC2, TNFAIP6, TPGS2, TRIM35, TRIM72, TTC13, TUFT1, UAP1L1, UBE3A, UGT8, UNC13B, USB1, USP31, VMA12, VPS13B, WDR33, WSCD1, YIPF5, YPEL2, ZHX2, ZKSCAN1, ZNF136, ZNF287, ZNF639, ZNF8, ZSCAN26

Column: 41467_2025_56715_MOESM2_ESM.csv--Unnamed_13
Genes (668): ABCC10, ABTB1, ACAA1, ACADM, ACBD6, ACP2, ADA, ADCK1, ADD1, ADIPOR1, ADSS1, AGA, AGFG1, AK2, AKAP6, AKR1A1, ALAD, ALDH18A1, ALDH1B1, ALG12, ALG3, ALG5, ALG9, ALKBH4, ALPL, AMN1, AMPD3, AMT, AMY2B, ANKRD44, ANKS1A, AOPEP, AP1G2, ARAP3, ARF1, ARHGEF10, ARHGEF11, ARID4B, ARL6, ARMC7, ASCC1, ATP10D, ATP2C1, B3GALT4, B3GLCT, BAZ2A, BCORL1, BFAR, BIRC6, BOLA1, BRAP, BTN3A3, BUD23, C9orf72, CA14, CAB39, CALB2, CAMK2B, CAMKK1, CANT1, CAPN7, CARD19, CASP2, CBR1, CBS, CCDC22, CCDC30, CCDC50, CCN2, CCNL1, CCNYL1, CD276, CDC27, CDC42SE2, CDH20, CDH22, CDH24, CDHR1, CDKN2AIP, CEBPG, CENPC, CEP170, CEP295, CEP85L, CERS4, CES2, CFAP97, CHCHD1, CHD8, CHRNA1, CIZ1, CLCN3, COG6, COL27A1, COL9A1, COMT, COQ8A, COQ8B, CPSF3, CPSF6, CRK, CRYZ, CSMD2, CSNK2A1, CSPP1, CSTF2, CUL4B, CUL7, CUTC, CWC22, CWF19L2, CXXC5, CYB5D2, CYB5R2, CYP2U1, CYP4V2, DAP3, DAPK3, DARS2, DBF4B, DBNL, DCAF1, DCAF11, DCAKD, DCC, DCN, DCTN5, DDIT4L, DDX18, DDX42, DDX52, DELE1, DENND10, DENND6A, DEPTOR, DGLUCY, DHX16, DHX34, DHX57, DHX8, DKC1, DNAJC7, DOCK7, DPH1, DPH5, DTX3L, DUSP1, DUSP10, EARS2, ECD, ECHDC1, EDARADD, EDEM1, EEFSEC, EFTUD2, EIF2B3, EIF2D, ELK3, ELMOD3, ELOF1, ENKUR, ENOSF1, ENTR1, EPB41, EPHB3, ERCC8, ERLIN1, ERLIN2, ETNPPL, ETV1, EXOC4, EXOSC2, FAM228B, FAM50A, FAM50B, FBXL5, FBXO8, FCHSD2, FECH, FGD1, FIZ1, FKBP5, FKTN, FLI1, FLRT3, FMNL1, FOCAD, FPGS, FUCA2, FYCO1, GAA, GAB2, GALC, GALNT11, GALNT18, GATB, GCDH, GEMIN8, GFPT1, GGACT, GGPS1, GIPC1, GIT2, GLE1, GLOD4, GMPR2, GNPNAT1, GOLGA5, GOLGB1, GPBP1, GPD2, GPHRA, GPR137, GPR173, GPSM2, GRN, GSAP, GSTO1, GSTZ1, GTF2E1, GTF2E2, GTF2H3, GTF2H5, GUCA1B, GUCD1, H1-0, H2AC6, HACL2, HAUS4, HEYL, HIF1AN, HIKESHI, HIP1R, HIPK2, HIVEP1, HMCN1, HMGN3, HMMR, HNRNPF, HOPX, HPS5, HS3ST5, HSD11B1, HSPA14, ICE2, IFI6, IFNAR1, IFT27, IFT46, IFT80, IGHMBP2, IGSF10, INAVA, INIP, INSIG2, IPO5, IRAG1, IRAK3, ITGA4, ITGA5, ITGB5, IVD, JAKMIP2, JAKMIP3, KANSL1L, KATNA1, KCNK10, KCTD13, KDM4A, KDM5C, KIAA1191, KICS2, KIF16B, KLHL27, KMT5A, KPNA1, KYAT3, LAMA4, LARS1, LDAH, LIG3, LIN37, LITAF, LNX1, LRCH3, LRP8, LSM8, LTBP2, LUC7L, LYPD1, LYSMD1, LYSMD3, LYST, M6PR, MACIR, MAD2L1, MAGED2, MAP3K12, MARCHF7, MAT2A, MBD1, MBD4, MBD5, MBNL1, MBOAT2, MCCC1, MCOLN1, ME2, MED14, MED17, MED23, MED26, MEF2C, MEN1, MFAP3, MFHAS1, MGAT2, MIA2, MLEC, MLF1, MLH1, MLST8, MLX, MMRN2, MOB3C, MOGS, MRFAP1, MRM3, MRPL13, MRPL23, MRPS17, MRPS18B, MRPS2, MRPS34, MSRB2, MT-CO2, MTARC2, MTRES1, MTRFR, MTRR, MTX2, MXD1, MYO18A, MYOM2, NAA25, NAA50, NAALAD2, NACAD, NAP1L1, NAPG, NAT10, NAXD, NBL1, NDUFV3, NECTIN2, NEO1, NES, NEU4, NFE2L1, NFE2L2, NHERF2, NHLRC2, NIN, NIPA2, NKD2, NMNAT1, NMRAL1, NMRK1, NNT, NOA1, NR3C1, NRF1, NRXN3, NSD1, NSMCE4A, NTN4, NUB1, NUCB2, NUDT22, NUMA1, NUP188, NUP88, NWD1, NXPE3, OAS3, ODC1, ODF2, ODF2L, OGFOD3, OGG1, OPA3, OSBPL11, OSGEP, OSGIN2, PABPC4, PAK1, PAK1IP1, PAPOLG, PAQR3, PARD3B, PASK, PCGF2, PCGF3, PCGF5, PDAP1, PDS5B, PECR, PER2, PEX12, PGBD1, PGD, PGM2, PHF13, PHF3, PIAS2, PIAS4, PIGZ, PIK3C3, PLOD2, PLRG1, PMS2, POLA1, POLD1, POLI, POLK, POLR1B, POLR2D, POLR2E, POLR3B, POMT2, POP7, POPDC3, PPCS, PPFIBP2, PPHLN1, PPM1G, PPP1CC, PRDM4, PRDX3, PRKAB1, PRKAR2A, PRKDC, PRKRIP1, PRMT2, PRRC1, PRXL2A, PSAP, PSMA1, PSMB8, PSMD2, PSMG3, PTPN13, PTRH2, PUM3, PXMP4, PYGL, PZP, R3HCC1, R3HDM4, RAB2B, RAB3B, RABL2B, RAD50, RASAL2, RASGEF1A, RASL12, RBCK1, RBM19, RBM23, RESF1, REV1, RFC2, RFXANK, RGS7, RMC1, RMDN3, RNF113A, RNF115, RNF2, RP1, RPAP2, RPS2, RPS6KC1, RRAGB, RRN3, RRP7A, RSRC2, RSU1, RTF1, RTTN, RUBCN, RUFY1, RYK, SAMD14, SAMTOR, SAP130, SCAF8, SCARF2, SCFD2, SCMH1, SDCCAG8, SDHAF4, SEC22C, SEC23B, SEC31A, SERPINB1, SERPINB6, SERPINI1, SETMAR, SF3A1, SFSWAP, SFXN4, SH3GL3, SH3TC1, SHMT2, SLC19A1, SLC22A15, SLC25A37, SLC27A1, SLC35E1, SLC35E3, SLC35H1, SLC39A9, SLC3A2, SLC7A6, SLFN13, SLTM, SMARCAD1, SMARCC2, SMARCD2, SMG6, SMUG1, SOD3, SPAG16, SPART, SPEN, SRCIN1, SRI, SRPRA, SSBP2, SSBP3, ST3GAL2, ST7, STAM2, STAMBP, STAT1, STRN3, SUGP1, SUN1, SWAP70, SWT1, SYNDIG1, TACO1, TADA3, TAF2, TAF8, TANGO6, TANK, TARDBP, TBC1D12, TBC1D13, TCF7L2, TCP11L1, TDRP, TEF, TENT2, TESK1, TET2, TEX10, TF, TFIP11, THAP10, THAP11, THAP3, THAP7, THEM4, TIAM1, TIGD2, TMEM138, TMEM186, TMEM198, TMEM38A, TMEM51, TMEM91, TMEM9B, TNC, TNFAIP1, TNS3, TOM1L1, TOP3A, TOR1AIP2, TOR1B, TOR3A, TP53INP1, TRAM2, TRIP10, TRMT61A, TRPC1, TRPM6, TSTD2, TTF1, TTLL5, TUBD1, TXNIP, UACA, UAP1, UBAC1, UBE2G2, UBE4A, UBQLN4, UMPS, USP36, UTP25, VASN, VCAM1, VIRMA, VPS35L, VPS54, VSTM4, VWF, WDFY2, WDFY3, WDR19, WDR3, WDR83, WDSUB1, WFS1, WHR1, WIPI1, WNT7A, XPC, XPO7, XXYLT1, YPEL3, YWHAZ, ZBTB35, ZC3H14, ZC3H6, ZCCHC3, ZFP28, ZFX, ZNF12, ZNF134, ZNF148, ZNF18, ZNF181, ZNF207, ZNF222, ZNF251, ZNF304, ZNF322, ZNF333, ZNF426, ZNF432, ZNF44, ZNF45, ZNF451, ZNF518B, ZNF528, ZNF536, ZNF565, ZNF584, ZNF608, ZNF616, ZNF665, ZNF821, ZNF836, ZZEF1

Column: 41467_2025_56715_MOESM2_ESM.csv--Unnamed_14
Genes (168): ACKR3, ACTN1, ADAMTSL2, AGT, ALDH1A1, ALYREF, ANXA2, AQP11, ARRDC2, ASRGL1, ATP6V1B2, BBOX1, BCO2, BMP7, BMS1, C1RL, CAB39L, CADPS2, CALCR, CAMKK2, CCDC112, CD44, CD47, CDKL2, CLPTM1L, CLSTN2, CMBL, COL4A2, COX16, CREB3L1, CSRP2, CUL4A, DDAH1, DDC, DENR, DGKK, DHX58, DIRAS2, DLK1, DRD2, ELOVL6, ERG28, FABP7, FAM167A, FAM174B, FDFT1, FGF13, GATA3, GBF1, GDF11, GFAP, GFRA1, GLCE, GLMP, GOLM1, GOLPH3L, GPKOW, GRIA3, HMGCS1, HNRNPL, HSPB8, ID3, IGFBP4, KCND3, KCNIP4, KCTD6, KIAA0319, KLHL1, LANCL2, LARS2, LASP1, LBH, LEMD3, LFNG, LMO3, MAD1L1, MAP3K14, MAP4K2, MCFD2, MFSD1, MPP2, MPPED2, MVP, MYRIP, NECAB1, NEK6, NEMF, NETO2, NEURL1, NOP14, NPTN, NPTX2, NR4A2, NUAK1, OLFM3, PALB2, PBX1, PBX3, PELO, PEX1, PGAP6, PHKB, PLIN3, POLR2H, PPP1R1A, PREP, PRR3, PUDP, RAPH1, RCAN2, RCAN3, RCL1, RET, RGN, RIMBP2, RIMKLB, RIT2, RITA1, RNPEP, RSBN1L, RSPO2, SARAF, SCHIP1, SCN9A, SELENBP1, SERPINA3, SETD5, SH3BP5, SIL1, SLC10A4, SLC11A2, SLC12A7, SLC18A2, SLC23A2, SLC25A30, SLC6A1, SLC6A3, SLC9A6, SMARCA1, SNCA, SNTG1, SORD, SPAST, SPCS3, SRPX, STAU2, STX7, SYT17, TAPT1, TBCEL, TGFB3, TH, THNSL2, TMEM100, TMEM201, TMEM255A, TMEM260, TMSB10, TOX2, TOX4, TP53RK, TRIM59, TRMU, TUB, UMAD1, VWC2L, WNT7B, ZNF34

Column: 41467_2025_56715_MOESM2_ESM.csv--Unnamed_15
Genes (195): AASDH, ACOX3, ACTR6, ACYP2, ADGRB2, ADH5, AIG1, AKTIP, ALMS1, AMOTL1, AP1B1, AP3S1, APC2, APOL2, ARFGEF3, ARG2, ARHGEF18, ARHGEF3, ARID1B, ARPC3, ATP2A1, BAHD1, BIN1, BLVRA, BLZF1, BRD4, CASTOR2, CCNG1, CCT6A, CD59, CDK10, CEBPZOS, CEP170B, CFL2, CHD6, CHPT1, CLCN6, CLEC16A, CNTROB, CRAMP1, CSE1L, CTSL, DCLRE1A, DGCR2, DIABLO, DNAJC8, DPF1, DYNC2H1, EIF1AD, EIF3E, ELL, EMC4, ERBB3, ERH, ETFDH, EXOG, FASN, FBXO41, FKBP10, FOXJ2, GAK, GART, GATM, GCA, GCN1, GDI2, GNPAT, GON4L, GPSM1, GYS1, HEXB, HIP1, HSD17B7, HSF1, IKZF2, INPP5B, INTS1, IPO4, IQSEC2, KLHDC2, KMT2B, LDHA, LMNA, LYSMD2, MAP3K4, MARK2, MAT2B, MBD2, MED12, MEGF8, MEMO1, MEX3C, MGST2, MLPH, MMADHC, MPPE1, MRC2, MRPL35, MTERF4, NCKAP5, NCOA7, NYAP1, OCIAD1, OSBP2, P4HTM, PARK7, PCDH1, PCIF1, PCNX4, PET100, PFDN6, PITPNM3, PNPLA8, POLR2B, POMGNT1, PPP1R16B, PPP2CB, PPP3CC, PRKCZ, PSMG2, PTPRA, PTPRM, QPRT, QRICH1, RAB4A, RAD1, RAD17, RASA3, RBIS, RBM39, RCHY1, REPS2, RERGL, RNF149, RNF34, RNF40, RNF7, RPL9, RPS27L, RPS4Y1, RPTOR, RRP36, RSF1, RSRC1, RTL6, RTRAF, RXYLT1, SAAL1, SAP18, SCAF1, SCAP, SCG3, SEC61G, SIK3, SIN3A, SMYD4, SNAPC1, SNRPD3, SORL1, SREBF2, SRRT, SSU72, STRAP, SUPT5H, SYNE1, SZT2, TAOK2, TCN2, TFAM, TGFBRAP1, TMA7, TMEM126B, TMEM230, TMEM8B, TNS2, TP53BP1, TRAPPC9, TUBB, TULP3, UFD1, VARS1, VHL, VPS11, VPS45, VPS8, WDR45B, WWC2, YWHAE, ZFAND6, ZKSCAN2, ZNF175, ZNF300, ZNF512B, ZNF526, ZNF627

Column: 41467_2025_56715_MOESM2_ESM.csv--Unnamed_16
Genes (159): AARS2, ABCB8, ABHD17B, ADAMTS1, ADO, ALKBH3, AMACR, AMD1, ANAPC7, ANLN, ANXA6, ARID5B, ATP9B, BACH1, BMPR1A, BRINP2, CASP9, CBX3, CCAR1, CCDC117, CDC42SE1, CDH19, CFAP221, CGGBP1, CHODL, CIAO2A, CLDN11, CNOT11, CNOT6L, CRY1, DCP1B, DDX3Y, DDX51, DHDDS, DIPK2A, ECHS1, EDNRB, EIF3L, EIF4B, EIF4G2, ERRFI1, EVI2A, EWSR1, FBXL20, FBXL3, FIBP, FOXN2, FTSJ3, GATD3, GNAI3, GOLPH3, GPM6B, GRWD1, GTF3C5, H1-10, HDGF, HNRNPH1, IL34, ING2, IRF2, ISYNA1, IVNS1ABP, KHDC4, KLHL26, KLHL32, KLHL4, LAMP2, LAP3, LMAN1, MAEA, MAFG, MAP4K4, MCL1, METTL16, MGST1, MLLT3, MMP14, MOB1A, MRPL30, MRPL54, MRPS12, MTMR2, NEDD4, NEDD9, NEK7, NF2, NMD3, NRIP1, NUDT5, OGFOD2, ORMDL3, OXSR1, PABPC1, PAPOLA, PATL1, PAXBP1, PKIG, PSD3, RALGPS1, RAP2A, RBM8A, RCC1, RFX4, RIMOC1, RNF13, RNF138, RPA3, RRP12, RRP8, SAMD4B, SARM1, SAT1, SIAH1, SIRT1, SLC29A2, SLC2A6, SLC35A3, SLF2, SNIP1, SNX14, SPCS2, SPRED2, SRC, SSPN, ST3GAL6, STEEP1, TARS2, TBL3, TENT4B, TIMM22, TMCC1, TMEM123, TMEM214, TMEM38B, TMOD3, TOM1, TRAM1, TRIM13, TRIM36, TSHZ3, TSPAN31, TTC5, TUBGCP2, U2AF1, UBE2R2, UHRF2, USP28, USP38, XPO1, YBX1, ZBTB33, ZFTRAF1, ZNF24, ZNF292, ZNF318, ZNF444, ZNF471, ZRSR2, ZSCAN29

Column: 41467_2025_56715_MOESM2_ESM.csv--Unnamed_17
Genes (141): ABHD13, ACOT13, ALKBH2, ANKFY1, ANKRD26, ARV1, ASH2L, ASTN1, ATP5MJ, BAIAP2, BCLAF1, CBFA2T2, CDK8, CEP20, CHMP2A, CINP, CLASP2, CLPB, CNOT1, COX17, COX19, COX6C, COX7C, CPOX, CTNNA1, CTNNB1, DBP, DIP2A, DNAJC13, DNAJC25, EIF2S2, ENY2, EPB41L2, FAM120A, FAM162A, FAM193A, FLCN, FXYD5, GRK3, GRK5, GTF3C4, HIF1A, HIVEP3, HSBP1, HYPK, INPP4A, ITPR3, KANSL2, KCNQ3, KIF1A, KLHDC4, LPIN1, LRRC4C, MAOA, MAP9, MAPK1, MAX, MECP2, MKNK1, MPC2, MPHOSPH8, MRPL46, MSANTD2, MT-ATP6, MTCL1, NALCN, NCBP2, NIPAL3, NT5C1B, OPHN1, OSBPL9, PAICS, PAIP1, PAIP2, PARG, PEAK1, PGAP1, PIN4, PLCB4, PLIN2, PLXNA3, PLXNA4, PNPLA7, PRKCD, PRPF8, PSMA3, PSME3, RAB9A, RANBP1, RBM25, RCBTB1, REEP3, RRBP1, SARS2, SEC16A, SEC23A, SEM1, SH3D19, SH3RF1, SLC1A4, SLC35E2B, SLC44A2, SLC61A1, SMCR8, SNRPD1, SNX29, SNX3, SNX30, SOCS7, SPMIP1, SREBF1, ST3GAL5, STARD3NL, SUMO1, TAF15, TARS1, TBCCD1, TLN1, TMCO1, TMEM14B, TNRC18, TNRC6A, TPPP, TRIM22, TSC1, TSC2, TSPAN12, TSR3, UBE2A, UPF1, USP22, WDR13, YAF2, ZFHX4, ZKSCAN5, ZMAT2, ZNF212, ZNF407, ZNF658, ZNF671, ZSWIM5

Column: 41467_2025_56715_MOESM2_ESM.csv--Unnamed_18
Genes (330): AAK1, ACSF2, ACSS1, ACVR1B, ADGRL2, ADHFE1, AEBP1, AIFM1, AKAP13, AKAP9, ALK, ANKDD1A, ANKRA2, ANKRD34A, AP1S2, ARHGAP44, ARIH1, ARMCX6, ARPP21, ASIC4, ATF6, ATG101, ATG16L1, ATL2, ATP2B3, ATP2B4, ATP5IF1, AZIN2, B4GALT6, BCAM, BET1L, BPGM, BRIX1, BRSK2, BTBD8, C1QL1, C2CD3, CACNA1G, CACNA1H, CACNG7, CARM1, CBFA2T3, CCDC106, CCDC59, CCDC69, CDH4, CDT1, CELF2, CEP85, CHRNA2, CLEC2L, CLUH, CNEP1R1, CNTN4, CORO1C, COX11, COX5B, CPLX1, CPLX3, CPNE4, CPT2, CTSH, CYP2S1, DAPK1, DCAF16, DCAF8, DDA1, DEDD, DEGS1, DENND5B, DGKB, DHX32, DLGAP1, DMTF1, DNAJB5, DPYSL2, DUSP4, DVL2, EHD3, EIF1AY, EIF2AK4, ELAPOR2, ENTPD1, EOLA2, EPHX2, EPM2A, ERCC2, ERCC6L2, ESRRA, EXOSC1, FAM163B, FAM171A1, FAT3, FGFR1, FICD, FIG4, FLT3, FLYWCH2, FNDC5, FOXA2, FRMPD4, FSTL1, FTO, GADD45B, GALNT9, GATA2, GDAP2, GDE1, GEMIN4, GET1, GFRA2, GM2A, GNB5, GNPTAB, GOLGA2, GPC5, GPR139, GPR176, GPR3, GRB10, GRHPR, GRIK1, GSTM3, GTF3C2, GUF1, HCN1, HCN4, HDAC1, HEPH, HLF, HMGXB4, HP, HPCA, IFRD1, IFT81, IGSF21, IGSF3, IMPA1, ING4, INPP5A, INPP5J, INSYN1, IPO8, IQGAP1, IRF5, IRS1, ISY1, JAM2, JDP2, KCNAB3, KCNJ3, KCNK2, KCTD1, KCTD20, KCTD21, KCTD8, KDM2B, KDM5D, KIRREL1, KIT, KLF9, KLHDC8A, KRCC1, LCP2, LDB2, LGALS3BP, LGALS8, LGI2, LMLN, LRP1B, LYPLA1, MAFK, MANF, MAPK11, MAPK3, MCM6, MED4, METRNL, METTL22, MICAL2, MMP15, MRPL33, MRPL4, MSANTD4, MTF2, MTUS1, MYD88, MYO1B, MYO1C, MYO1F, MYO5A, MYPOP, NCLN, NDNF, NDUFB7, NDUFS6, NDUFS8, NR4A1, NRN1, NSMF, NT5DC1, NUDT4, NUP85, OGFR, ORAI2, ORC3, OSTF1, OTOF, OTX2, P2RX4, PACS1, PARD3, PARD6A, PCBP3, PDGFRA, PIM3, PLCB1, PMEPA1, POLR1E, POLR1F, POLR3D, PPAN, PPFIA1, PPM1B, PPP1R15A, PRPF39, PRPF6, PRR29, PSMD6, RAB11FIP3, RAB18, RAB28, RASD1, RASD2, RCAN1, RDH12, RGS4, RGS6, RIMS4, RIOK3, RND2, RNF157, RNF19A, RNF208, RPL7, RYR3, SASH1, SCAMP5, SCLY, SCRT1, SDAD1, SDR39U1, SEL1L3, SEMA3C, SEPTIN8, SF3B3, SFXN1, SH3BGRL2, SKIC8, SLC17A6, SLC24A3, SLC30A3, SLC35B1, SLC35F3, SLC45A1, SLC8B1, SMG8, SNCB, SNRPN, SNX15, SNX21, SNX33, SNX5, SPG21, SPHKAP, SPRY4, SS18L1, SST, ST6GALNAC6, STK10, STRIP2, STT3B, STX18, STXBP6, STYXL1, SULF1, SUPT3H, SUPT6H, SURF6, SYNPR, SYP, TBC1D10A, TBL1XR1, TCFL5, THAP4, TIMMDC1, TLR4, TM2D1, TMED2, TMEM128, TMEM43, TMEM63A, TOLLIP, TPBG, TRAFD1, TRIM9, TRRAP, TSC22D3, TSNAX, TTBK1, TUBA8, UBE2Z, UCK1, UIMC1, ULK3, UNC13C, USP46, VCF1, VIM, WAPL, WDR1, WDR12, WDTC1, WHRN, XRN2, ZHX3, ZNF521, ZNF551, ZNF703, ZNF777

Column: 41467_2025_56715_MOESM2_ESM.csv--Unnamed_19
Genes (206): AAMDC, ABTB3, ACAA2, ACSL4, ADAMTS2, ADCK5, ADCY2, ADCY3, AGAP2, AGPS, ALCAM, AMBRA1, ANAPC16, ANXA4, AP2B1, ARHGDIB, ATG3, ATP11A, ATP5F1C, AVL9, BASP1, BCL9, BDH2, BICDL1, BIN3, CA11, CACNA1A, CACNA1C, CACNA1I, CAMK2D, CBLN2, CCDC137, CD63, CDH8, CDK14, CEP95, CETN3, CFDP1, CHRNB2, CKS1B, CNR1, COMMD6, COPZ2, CPPED1, CRIM1, CYB561, CYGB, DAD1, DDAH2, DDHD1, DNM1L, DOCK4, DPP6, DROSHA, DRP2, DYNC1I1, EGR1, ELOA, ELP2, ENPP6, EPHA4, EPHB1, EYA2, FAM20C, FAM216A, FAM78A, FAR1, FKRP, FNDC3A, FOS, FTL, GABBR2, GABRA3, GABRB3, GALE, GLTP, GNG7, GPR137B, GPR158, GPR34, GRIA1, GRIK2, GRIN1, GSTA4, HADH, HYCC2, IFTAP, INPP4B, ITPK1, KLHL18, LIPA, LPAR3, LPCAT1, LRRC4, LRTM2, LSM2, LTV1, LZTFL1, LZTS3, MADD, MARK3, MFNG, MFSD2A, MMP2, MTMR7, MYADM, NCALD, NDRG2, NHSL2, NIPSNAP1, NKAP, NLGN2, NOLC1, NOVA2, NPAT, NPC2, NRDC, NREP, NRROS, NRSN1, OLFM1, OPCML, ORAI3, ORMDL1, PARM1, PARP1, PATZ1, PCCB, PCNA, PDGFA, PGBD5, PIGB, PIPOX, PKP4, PLCE1, PLXNA2, POU6F1, PPFIA2, PRDX1, PRICKLE1, PRKCE, PRKCG, PRRT3, PTPRO, PTPRR, PTS, RAB3C, RASGRF1, RBFOX2, RECK, RELL1, RGL2, RGS8, RHBDD1, RIMS1, RIPOR1, RNF145, RNF216, RNMT, SAMD4A, SDK2, SERPINA1, SFXN2, SGK3, SHANK2, SLC25A20, SLC35F1, SLC39A11, SLC4A10, SLC6A17, SLC8A3, SLFN5, SNX6, SPACA9, SSH1, STMN4, STRADA, SYN2, SYNGAP1, SYT13, TBC1D22B, TCEAL5, TCEAL7, TFDP1, THBS2, THRB, THTPA, TMEM117, TMEM132C, TMEM237, TMEM87A, TMEM97, TNFRSF1A, TRPC5, TUBB2B, UBE2Q1, UNC79, USPL1, VAT1L, ZBTB14, ZDHHC5, ZMYND8, ZNF365, ZNF436, ZNF576, ZNF667

Column: 41467_2025_56715_MOESM2_ESM.csv--Unnamed_20
Genes (108): ADCY1, ANK1, ANKRD34B, ASAP1, ASB1, ATP2B2, ATPAF1, ATRAID, BCAT1, BLMH, BMPER, CARHSP1, CCDC80, CCNC, CEBPE, CERK, CERS5, CHN1, CLIC1, COX10, CTNNA2, DAAM2, DNAJC27, DZIP1, EIF2B1, ELMOD1, EPS8, ERBB4, EXOC3, FAM110B, FBXO9, FRY, GABRG2, GBA1, GDPD1, GLRA1, GLS2, GNG12, GPHN, GRM4, HSPA4L, ICMT, ILF3, INA, KCNA2, KCNAB2, KCNC1, LIMK1, LMBR1, LRRFIP1, LUZP1, MAPK6, MAPK8IP1, MARK1, MCF2, MPP3, MTIF3, MYBBP1A, NDST1, NECAB3, NECAP2, NFXL1, NR1D2, NRG3, OSBP, PANK4, PCNX2, PGAP4, PLEKHD1, PLK2, PLTP, PPARGC1A, PRMT6, PTGR2, RASL10B, RBM22, RGCC, RGS7BP, RHOT1, RNASE1, RNF123, RNF182, RNF26, RPH3A, RYR2, SCN1A, SEPTIN2, SIRT5, SLC12A5, SLC4A8, SMAD2, SMARCD1, SNAP91, SNPH, SPDL1, SPSB4, SPTB, STXBP1, SZRD1, TAB2, TLCD3B, TOGARAM1, TRPM4, TTC39B, VPS13A, ZNF326, ZSCAN32, ZYG11B

Column: 41467_2025_56715_MOESM2_ESM.csv--Unnamed_21
Genes (56): ACAD8, ACOT8, ANAPC5, ATIC, CDH11, CHADL, CNP, COG7, CRYL1, CTBP2, DCPS, DHRS7, EDEM3, EPHB2, ERAL1, ERGIC1, ERP44, FAM217B, HAUS6, HNRNPA1, IKZF5, IPO13, JAK2, LRP11, MAN1A2, MCRS1, MOCS1, MPPED1, MRPL52, MTHFR, NELFCD, PBX2, PECAM1, PHF6, PIGC, PLEKHG3, POLL, PUM2, RAB1A, RALY, SHF, SMG5, SRR, SRRM1, SSNA1, TMEM125, TPST1, UBE2D2, UBE2D3, URM1, VRK3, WASHC3, ZC3H8, ZDHHC4, ZNF23, ZNF32

Column: 41467_2025_56715_MOESM2_ESM.csv--Unnamed_22
Genes (362): ABCG1, ABHD6, ABI1, ABT1, ACOT7, ACSL6, ADCYAP1R1, AHCY, ALAS1, ANGEL2, ANKRD13B, ANOS1, ARIH2, ARL6IP4, ASB3, ASF1A, ATAT1, ATG13, ATP1A1, ATP1B3, ATP5F1A, ATP5F1B, ATP5MC3, ATP5ME, ATP5PD, ATP5PF, ATP6V1E1, ATP6V1H, ATPAF2, BAG6, BCAP31, BCL2L13, BCL9L, BEND6, BICRAL, BLTP2, BLVRB, BMERB1, BOLA3, BPNT1, BPTF, BRK1, BRMS1, BRPF3, BTBD7, CAPNS1, CCDC66, CCDC88C, CCNK, CDK12, CDK5, CHAMP1, CHCHD10, CHCHD2, CHCHD6, CHST1, CHSY1, CKB, CLTA, COA1, COL4A1, COMMD4, COP1, COPS5, COX4I1, COX5A, COX6B1, COX7A2, COX7B, COXFA4, CRBN, CRNKL1, CTDSPL2, CTSA, CUTA, CYC1, CYSTM1, DCTN2, DCUN1D2, DDX17, DDX55, DGKD, DMD, DNAJA3, DNMT1, DOLK, DPCD, DPY30, DUS1L, ECSIT, EGLN1, EHBP1, EIF3I, ELAC1, ENSA, EP400, ESYT1, ETFB, EXT1, FADS1, FAM131C, FAM32A, FEN1, FH, FLRT1, FOXK1, FOXO3, FUBP1, FXYD7, FYN, GALNT12, GAPDH, GAREM1, GATC, GCAT, GEMIN5, GFM2, GFUS, GPN1, GTF3A, HDAC3, HDDC2, HINT1, HMGA1, IAH1, IGFBP5, INPP5D, ISCA1, ITGB1BP1, JADE2, KAT6A, KCTD17, KIAA1217, KLHL9, KMT2A, KMT2D, KSR1, KTN1, LAMA3, LAMTOR1, LAMTOR5, LAS1L, LIG4, LIN54, LRP6, LRRC20, LTBR, MAPK12, MBTPS1, MCAT, MCF2L2, MECR, MESD, MGST3, MIA3, MICAL3, MIEN1, MKKS, MLLT10, MOG, MORF4L1, MRPL14, MRPL18, MRPL20, MRPL21, MRPL36, MRPL40, MRPS15, MRPS21, MRPS7, MRRF, MTCL2, MTF1, MTMR12, MYG1, MYL6, NAA38, NANS, NCKAP1, NDFIP2, NDUFA1, NDUFA12, NDUFA2, NDUFA8, NDUFB1, NDUFB10, NDUFB3, NDUFB4, NDUFB8, NDUFS3, NDUFV1, NDUFV2, NFKB2, NIPBL, NLGN1, NME1, NONO, NRBP1, NTAN1, NUP107, NUP93, OXA1L, PANK3, PCGF1, PCYT1A, PCYT2, PDS5A, PDZD2, PFDN1, PGK1, PGP, PHF8, PHKG2, PIK3R2, PINK1, PKP2, PLAGL2, PLPPR2, PLSCR4, PNO1, POLDIP2, POLR2A, POP5, PPIA, PRDX2, PRMT5, PRR14L, PSMA6, PSMA7, PSMB1, PSMB10, PSMB3, PSMB4, PSMB5, PSMB7, PSMC2, PSMC3, PSMC4, PSMD4, PSMD7, PSME1, PTBP3, PTCD1, PTCH1, PTPN21, R3HCC1L, RAB33B, RARRES2, RBBP5, RBM10, RBMXL1, RDH5, RELL2, RELT, REV3L, RFX7, RNF14, RP9, RTCB, RUBCNL, SAMM50, SATB1, SAV1, SCG5, SCN1B, SDHB, SELENOK, SEPTIN9, SERP2, SETD1B, SF1, SH3RF3, SHD, SHPRH, SLC25A10, SLC25A11, SLC25A3, SLC25A43, SLC35D1, SLC6A12, SLITRK3, SMARCA2, SMPD4, SMURF2, SNCG, SNRPC, SNRPD2, SNRPG, SNX12, SOBP, SOD1, SOS1, SOS2, SPAG7, SPINT1, SPR, SRRD, SSH2, STAC2, STXBP3, SUCLG1, SUOX, SUPT4H1, SYNM, TDG, TDP1, TDP2, TGIF2, THOC2, TIMM44, TIMP2, TINF2, TKFC, TMEM208, TMEM70, TMF1, TMX2, TNRC6C, TOB2, TOMM22, TOMM40, TPR, TRAF6, TRAPPC1, TRAPPC13, TRIB2, TRIM24, TSLIG3C, TTC8, TUFM, TYK2, UBB, UBE2F, UNC45A, UNC50, UQCRC2, UQCRQ, USP42, USP9Y, UTP11, UTP20, UXT, VAPA, VPS25, WBP2, WWOX, XRCC1, YLPM1, ZBTB16, ZFP62, ZFR, ZMIZ2, ZMYM6, ZNF112, ZNF384, ZNF394, ZNF41, ZNF462, ZNF609, ZNF791, ZNF83, ZNF853

Column: 41467_2025_56715_MOESM2_ESM.csv--Unnamed_23
Genes (35): ABHD5, ADSL, ARSG, CNTFR, CSGALNACT2, EPS15L1, ERICH1, ETFA, GGT7, HMGXB3, KATNB1, KCTD15, LMO4, MAN2A1, MAP2K1, MFN1, MT-ATP8, MT-CYB, MT-ND2, MT-ND4, MT-ND4L, MT-ND5, MT-ND6, NOL6, POC1B, PON2, PUM1, ROBO1, RPS6KA4, SEMA3E, SLC35F5, SSR1, SYF2, TTC17, ZNF506

Column: 41467_2025_56715_MOESM2_ESM.csv--Unnamed_24
Genes (307): ABCB4, ABO, ACAD10, ACER2, ACER3, ACOX1, ACSBG1, ACVRL1, ADAM11, ADAM17, ADAP2, ADAR, ADCK2, ADGRA2, ADGRA3, AFAP1L2, AGPAT5, AK1, AP2M1, AP3B2, ARHGAP11A, ARHGAP12, ARHGAP31, ARHGEF6, ASL, ASXL1, ATL3, ATOSA, ATP10A, ATP1A2, ATXN7L3, AURKAIP1, B3GALNT1, BACE1, BCAS3, BEX1, BEX2, BEX4, BGN, BLTP1, CACNB1, CALCOCO1, CAMK1, CAMK2N1, CAMKV, CCDC136, CCDC88A, CCT8, CD200, CDK5R1, CDR2L, CELF3, CELF6, CEP19, CFH, CHD5, CIB2, CLU, CMTM6, CNIH2, CNTNAP1, COA7, COPRS, CSTF2T, CTBP1, CTNND1, CTSF, CX3CL1, DDX24, DDX5, DGKA, DIPK2B, DIRAS3, DKK3, DLG4, DMTN, DNAL4, DRC4, DTD1, EHD4, ENKD1, EPAS1, EPHX1, ESAM, ESF1, F8, FAM168A, FASTKD4, FBLN2, FEZ1, FKBP1B, FN1, FNDC3B, FUOM, GALM, GAP43, GBA2, GID8, GIMAP6, GJB6, GLRA2, GLT1D1, GMFB, GPER1, H3-3A, HARS2, HCN2, HERPUD2, HFE, HOMER2, HPCAL4, HPRT1, IFIT2, IGFBP2, IMPACT, ITM2A, ITPRIP, JAZF1, KALRN, KCNA4, KCNJ10, KCNJ16, KDM2A, KDR, KIRREL3, KLHDC3, KLHL12, KRABD4, LAMB1, LAMC1, LANCL1, LEPROT, LMCD1, LPCAT4, LRIF1, LRP5, LRRC32, LSM14B, MACROH2A1, MAPK9, MAPRE1, MED29, MED8, MERTK, MGAT5B, MGLL, MID1IP1, MINDY2, MOSPD2, MRFAP1L1, MTCH1, MTM1, MTMR10, MYH9, NAP1L5, NARF, NEIL2, NELL2, NGLY1, NOL4, NQO1, NSFL1C, NSG2, NT5E, NTPCR, NUDC, NUDT11, NUP155, OARD1, OGDHL, OPRL1, OTUD5, OTUD7B, P3H4, PCDH18, PCSK1, PDLIM5, PEG3, PEX11B, PGRMC1, PHF10, PHF14, PHYHIP, PIANP, PJA1, PKIA, PLPPR4, PLXDC1, PLXNA1, PNMA3, PNMA8A, PNMA8C, PPID, PPIL1, PPP2R5D, PPP4R1, PRDM10, PRPF19, PSD2, PTPN1, PTPRN, QPCTL, QTMAN, RAB13, RAB15, RAB31, RAP1GAP, RBFA, RBM7, RCSD1, RDH11, RGS3, RHBDD2, RHOBTB3, RHOF, RND1, RNFT2, ROBO4, S1PR1, SAE1, SAYSD1, SCG2, SCN2A, SCN2B, SCNM1, SEPTIN3, SEPTIN5, SERAC1, SERPINH1, SESN1, SETD7, SEZ6L2, SH2D3C, SH3GLB1, SHC1, SHISA3, SIAH2, SIMC1, SIRAL2, SKAP2, SLC13A3, SLC16A2, SLC39A8, SLC4A3, SLC60A1, SLC6A6, SLC7A1, SLCO2B1, SNX18, SOX9, SPATS2L, SPOCK1, SRP54, ST6GAL1, STAG2, STRN, SUPT7L, SUSD4, SV2A, SVIP, SYN1, SYNGR1, SYNGR3, SYPL1, SYT4, TADA1, TASOR2, TCEAL1, TERF2IP, TFRC, TGFBR2, TICAM2, TIMCC, TIMP3, TMEM130, TMEM18, TMEM59L, TNFSF10, TNPO3, TNRC6B, TOMM20, TP73, TPM3, TRAK2, TRAPPC14, TRAPPC3, TRPM8, TSPAN14, TSPYL2, TTLL11, TUBG1, TUSC2, UBE2QL1, UROS, USP27X, USP39, VAMP3, VCAN, VGF, VPS26B, WDR74, XBP1, ZEB1, ZIC2, ZMYM3, ZNF507, ZNRF1

Column: 41467_2025_56715_MOESM2_ESM.csv--Unnamed_25
Genes (468): AAGAB, AARS1, AARSD1, AASDHPPT, AATF, ABCA5, ABCC5, ABCF2, ABCG4, ABRAXAS2, ACAD9, ACADS, ACTMAP, ACTR3B, ACVR1, ADGRB3, ADI1, ADPGK, AFAP1L1, AFDN, AFG3L2, AGK, AGO2, AIF1L, ALDH1L1, ALDH4A1, ALDH6A1, ALG13, AMFR, AMOT, AMPH, ANKMY2, ANO10, AP3B1, AP3M2, APBA2, ARAF, ARHGAP20, ARHGAP21, ARHGAP32, ARHGEF25, ASCL1, ATF5, ATF7, ATL1, ATMIN, ATP1A3, ATP6V1A, ATP6V1C1, AUH, B3GALT2, B4GALNT1, B4GALT1, BCOR, BECN1, BRD10, C5AR1, CALM3, CAMSAP3, CAP2, CAPZB, CCDC149, CCDC184, CCDC28A, CCNE1, CD22, CD38, CD9, CDC25B, CDC42BPA, CDK19, CDKN1C, CERT1, CFAP418, CHD7, CHMP7, CHST6, CIAO1, CLDN5, CLK2, CLMN, CLVS1, CLVS2, CMTR1, CNN3, CNNM1, CNNM2, CNOT8, COBL, COG3, COL11A1, COL14A1, COL9A2, COLEC12, COMMD5, CPLANE2, CPNE5, CPSF2, CREB3L2, CRLF3, CRTAC1, CRTAP, CSTPP1, CTNNA3, CTPS1, CUL2, CYB5B, CYB5D1, CYBA, DAG1, DCTN1, DDX27, DDX56, DGCR8, DHFR2, DHRS11, DHRS3, DIS3, DLG2, DNAJA1, DNASE2, DNMT3A, DOCK1, DPF3, DPP10, DTNB, EAF1, EFNA3, EGFL8, EHBP1L1, EIF3H, EIF4E2, ELAVL1, ELOVL4, ELP1, ELP3, EMC3, EML3, EMSY, ENG, ENO2, ENTREP1, ERCC6, EXOC1, EXOSC9, FAM114A2, FAM219A, FAM222A, FAM234A, FAM89A, FANCE, FANCM, FARSB, FBL, FBXL7, FGF14, FIBIN, FMN2, FNDC4, FSD1, G3BP1, GABRB2, GALNT17, GIGYF1, GJA1, GNG3, GOT1, GOT2, GPATCH2L, GPATCH8, GPR37L1, GRM1, H2BC5, H3-3B, HAPLN4, HECW1, HERC1, HEY2, HK1, HMCES, HMG20B, HOMER3, HYOU1, ID1, ID2, IDS, IGF2, IL10RA, IL4R, IMPDH2, IRAK4, ITFG1, ITGAE, ITPA, ITPKB, JMJD6, KCMF1, KCNH8, KCNMA1, KDM1B, KIF21B, KMT2E, LAMB2, LARGE1, LARP7, LATS2, LINS1, LRFN5, LRRC8D, LRRTM3, LSR, LUC7L3, MAGEE1, MAML1, MAML2, MANEAL, MAP2K4, MAP4, MAP7D2, MAPK10, MARCHF6, MCUB, MED9, MIMS1, MLLT11, MLLT6, MOAP1, MOBP, MOCS2, MORC4, MORF4L2, MRAS, MRPL10, MRPL9, MRPS11, MSL1, MSRB3, MTA1, MTHFD1L, MYLK, MYO9A, MYOC, NAP1L2, NAP1L3, NAPB, NCDN, NCKIPSD, NECAP1, NEK9, NFATC3, NFE2L3, NFIA, NFIB, NFIC, NHERF1, NKTR, NOD1, NQO2, NRP2, NSF, NSG1, NT5C3B, NUCB1, NUDT21, OGT, OLIG2, OSMR, P2RX6, PADI2, PAIP2B, PANK2, PANX1, PAQR6, PAQR8, PARP3, PBXIP1, PCYOX1L, PDE8A, PDLIM3, PDPR, PEX3, PFKM, PGAM1, PHIP, PIK3R3, PIM2, PISD, PITHD1, PITPNA, PLAT, PLEKHB1, PLEKHF1, PLOD3, PMM2, PMP22, PMPCA, PNPO, PPARA, PPM1D, PPM1E, PPP1R13L, PPP1R7, PPP3CB, PRAG1, PRDM8, PREPL, PRKX, PSMC5, PSMD1, PTDSS1, PTK2, PXN, RAB11FIP4, RAB5B, RAB8A, RABL3, RANBP9, RBL2, RBM38, REEP2, RELA, RETSAT, RFTN2, RGMB, RGS2, RIC3, RILPL2, RNF128, RPL28, S100A1, S1PR5, SALL1, SBF2, SCYL2, SEC24C, SEC61A2, SEMA4D, SENP5, SFXN3, SFXN5, SH3GL1, SH3PXD2A, SHLD2, SHTN1, SIAE, SIPA1L2, SKA2, SLAIN1, SLC1A1, SLC25A12, SLC2A10, SLC2A3, SLC2A4RG, SLC2A8, SLC38A3, SLC38A5, SLC39A12, SLC41A1, SLC46A1, SLC50A1, SLC6A15, SLC9A1, SLC9D1, SLCO1A2, SLF1, SMAD1, SMARCC1, SMIM17, SMYD3, SNAP47, SNX1, SORBS3, SOX13, SP2, SPATA13, SPNS1, SSBP1, ST8SIA3, STAT2, STAT6, STX10, SULT4A1, SURF4, SYNE2, SYNJ1, TAX1BP3, TCF4, TFAP4, THNSL1, THY1, TIA1, TIE1, TJAP1, TJP2, TMEM126A, TMEM135, TMEM150C, TMEM183A, TMEM25, TMEM268, TMEM35A, TMEM53, TMEM63B, TMT1A, TMT1B, TMTC4, TOMM40L, TP53INP2, TPD52, TPI1, TPM1, TRAPPC2, TRIM26, TRIM3, TRIM56, TRIP6, TSEN15, TSFM, TSKU, TSPAN3, TSPAN5, TSPYL5, TTC23, TTPAL, TTR, TTYH1, TWNK, TYMS, UBIAD1, UBQLN2, UGCG, USF3, USP1, USP4, USP5, USP54, UTP4, VASH1, VGLL4, VPS13C, VSTM2A, VWA7, WARS1, WASF2, WDCP, WDR18, WDR20, WDR47, WSB1, YTHDC2, YWHAB, YWHAH, ZBTB47, ZC3H13, ZCCHC24, ZFAND1, ZFAND3, ZFP36L1, ZFYVE27, ZFYVE9, ZNF274, ZNF281, ZNF362, ZNF366, ZNF540, ZNF672, ZPR1, ZW10
